Source: Rummagene, which extracts columns of genes from supplementary tables. Genes are given as human symbols even where the study used another organism, and not in the table's order.

Genes (7): MSH5 BAG6 CLIC1 GPANK1 PRB3 C6orf47 WHR1
Column: plants-11-00942.nxml--Genotype_No
Caption: and yield components, as well as a comparison of 12 commercial single cross hybrids (**Table 8**)  Name and code of hybrids, traits and drought-tolerance indices studied in the experimentG1G2G3G4G5G6G7G8G9G10G11G12

Paper: PMC9002667
